Paper: PMC10113036
Source: Rummagene, which extracts columns of genes from supplementary tables. Genes are given as human symbols even where the study used another organism, and not in the table's order.

Column: 10-1055-s-0042-1760256.nxml--Unnamed_0
Caption: and at early and final (late) FU, respectively, are shown in Tables 3 4 **5**  Absolute biomarker values (median [Q1–Q3]) according to treatment groups (vorapaxar vs. placebo), assessed in NSTEMI patients at 1-month and extended follow-up (median 1.5 years), respectivelyPlaceboBiomarkerANGPT2ANGPL4VEGFICAM-1VCAM-1ESELTMVWFPAI-1PAI-2
Genes (7): SERPINB2, ICAM1, SERPINE1, VEGFA, SELE, VWF, ANGPT2
